Paper: PMC11965130
Source: Rummagene, which extracts columns of genes from supplementary tables. Genes are given as human symbols even where the study used another organism, and not in the table's order.

Column: DataSheet3.pdf-14-Unnamed_0
Genes (20): YAP1, SDCBP, BID, LRP10, LAPTM4B, SGPP1, PRR15L, EPN2, ERBB2, PSMA4, TST, FABP5, CEACAM1, PARD6B, FOXN3, RAB11FIP1, SLC2A1, SWAP70, RGS19, TNFSF10

Column: DataSheet3.pdf-16-CD72
Genes (56): NCF2, PLA2G7, ZEB2, EVI2B, IFITM10, TFEC, CCR1, SLC2A3, GPR84, NCF4, STX11, MPEG1, CD37, FGL2, CSF1R, DOCK10, CD163, CYTH4, LAIR1, SIGLEC1, MNDA, C1orf162, PLEK, MS4A4A, HVCN1, CD209, RNASE2, SLC11A1, ADGRE2, MS4A14, DOK3, MYO5A, SLC8A1, IL10RA, LRRC25, C3AR1, LST1, MRC1, PILRA, EPB41L3, SLC37A2, TLR8, CST7, ABI3, CD300LF, FPR3, GPR132, CELF2, MS4A7, ZNF385A, LILRB1, SLA, DOCK2, WDFY4, SIGLEC12, SAMSN1

Column: DataSheet3.pdf-17-LSP1
Genes (55): IL7R, SLC1A3, HK3, ITGB2, TLR2, DOK2, CD33, CD48, SLAMF7, IKZF1, OTOA, MAFB, PECAM1, OSM, ARL4C, OLR1, C5AR1, CD53, MSR1, AIF1, OSCAR, PLXNC1, OLFML2B, HAVCR2, BCL2A1, AQP9, NLRP3, PDE4B, NKG7, LCP2, CSF2RB, TGFB1, LCP1, PRAM1, CYBB, SLC16A10, MYO1G, ADAMDEC1, HCLS1, TAMALIN, PLCB2, CLEC7A, GMFG, FCGR1A, CD80, LY9, CSF3R, MPP1, RUNX3, RNASE6, NRP2, FPR1, BASP1, TNFSF8, FCGR2A

Column: DataSheet3.pdf-18-CD84
Genes (54): HCST, LAPTM5, F13A1, ARHGAP30, MARCHF1, MSN, MS4A6A, SLCO2B1, ST3GAL5, G0S2, CLEC11A, ARHGAP25, DOCK4, RETN, RCSD1, TM6SF1, GPSM3, EMILIN2, SDS, CLEC5A, MYO1F, PMP22, TTYH2, KLHL6, ICAM4, FCER1G, ITGAM, DPEP2, CLEC4A, IL4I1, NR4A3, ITGAX, HTRA4, APOBR, LILRA5, KMO, CYRIA, DSE, CFD, PLXND1, PTGS2, PREX1, SIRPA, TDRD6, TREM1, TMEM52B, TYROBP, GIMAP6, TNFSF13B, ASGR1, SLC31A2, GPNMB, MMP19, ADA2

Column: DataSheet3.pdf-19-PDPN
Genes (56): HSD17B14, GNGT2, GGTA1, CD52, ICOSLG, RASSF5, SIGLEC14, GBP5, ARHGEF6, CTSB, PIK3AP1, TAGAP, PYGL, CEP170, C1QC, ITGA4, ADAP2, RGS1, VASH1, TREM2, ZNF331, DCSTAMP, KCNAB2, IFI30, HLA-DRA, FCGR2C, CTSD, GIMAP4, NFKBID, VSIG4, PPP1R18, SRGN, GPR183, WIPF1, ICAM1, CD83, LY96, HLA-DQA2, S100B, STARD8, PTAFR, KCTD12, SIRPB1, ALOX5, SEMA4A, CTSL, HLA-DMB, ARRB2, CD14, HLA-DQB1, TYMP, TNFAIP3, TNFRSF1B, ATP8B4, NPL, TNFAIP2

Column: DataSheet3.pdf-20-TNFAIP8L2
Genes (56): GPR65, LITAF, ACP5, VIM, PLXDC2, CLEC2B, PLAUR, RIN3, MEF2C, C1QB, MILR1, DOCK8, COTL1, RNF130, SASH3, SLC16A3, FLI1, CMTM3, UBASH3B, FLVCR2, RAB31, CCDC88A, EMP3, CD74, SPHK1, LIPA, ADPRH, FTL, FAM20C, FNBP1, CHST11, CD68, LILRB3, AMPD3, TNF, SOD2, TRPV4, DPYD, NFKBIA, MMP9, C1QA, CXCR4, FTH1, TTYH3, SLC23A2, DDX3Y, CCL4, IL1B, ATP6V0D2, LRP1, HS3ST2, CD36, METRNL, SLC16A6, LIMS1, QKI

Column: DataSheet3.pdf-21-PLEKHO1
Genes (55): SIGLEC10, GK, GAS7, CD81, GRN, ASAH1, P2RX7, GNA13, NPC2, GRB2, RGL1, SELPLG, SH2B3, SGK1, WDR17, PHACTR1, SERPINB9, CXCL8, HLA-DPA1, THBD, CD109, CTSS, GM2A, TASL, MERTK, PPT1, CREM, HLA-DMA, HLA-DRB1, CCL3, APOC1, TNFSF12, ABL2, GLIPR2, CD300LB, OGFRL1, MCTP1, EVI2A, SFMBT2, PTGS1, NAMPT, PLAU, FCGR2B, NR4A2, TIMP2, CHST15, CD93, GPR137B, TGFBI, GLUL, RGS18, HLA-DPB1, CLEC4E, MEIKIN, SATB1

Column: DataSheet3.pdf-22-LPXN
Genes (55): LGMN, GPX1, KRT8, SPP1, ARHGDIB, CCL20, GNS, KRT18, RASGRP3, SCPEP1, TPP1, IFFO1, PTPRE, NFKBIE, RHOH, PLIN2, APOE, FLRT2, OAZ1, SCARF1, SAMHD1, VAV1, FXYD3, MUC1, SNN, ALOX5AP, PFKFB3, IER3, GNAI2, CTSC, GNB4, CACNA2D4, GPR34, CAPG, CMKLR1, ELF3, NRP1, PDE4A, GAB2, PRKCB, FOLR2, HLA-DOA, C16orf54, PLEKHG2, LGALS1, CD1D, RAPGEF1, DUSP2, RAB3IL1, TLR1, GLIPR1, DAB2, TRPV2, ANXA5, GAA

Column: DataSheet3.pdf-23-HEXA
Genes (56): NIN, KLF5, MGAT1, CSGALNACT2, FMNL3, DSP, SEC14L1, DMXL2, LAMP1, SDSL, KYNU, NR3C1, ENG, SOAT1, FHL2, FGR, NINJ1, DPH1, BIN2, DSTN, MYO6, MYO9B, IL23A, HMOX1, SAT1, COL8A2, CXCL2, RAC2, SLC43A3, CFLAR, PRNP, CEBPB, GYPC, NQO1, TMEM273, ATP6V1F, EPCAM, ATP1B3, MFSD1, TPM1, AOAH, ARAP1, CREG1, PNRC1, RNF13, TCN2, SMIM22, ARHGAP15, IGF2R, AKR1B1, FAM78A, RGS2, RASGEF1B, LILRA3, PABPC4, FCGRT

Column: DataSheet3.pdf-24-CCL18
Genes (55): GRINA, GNA15, RILPL2, TIAM1, SLC7A8, RHOG, KRT19, ITGA5, CPVL, EMP2, MAGI1, TFRC, MICAL1, FMNL1, STX4, UCP2, MALT1, SCARB2, TK2, RNF166, BRI3, JUP, S100A9, PRCP, SLC15A3, RGS10, S100A6, CTNNB1, GSDME, A2M, FCMR, PRSS8, MFSD12, TMEM106A, SLC7A7, IL18BP, CXCL3, STARD10, CALHM6, CTSZ, S100P, IFI27, IFNGR1, REL, ST3GAL1, UBB, THEMIS2, TMC5, MAF, PI4K2A, AP1B1, CCRL2, ABCA1, LYN, ATP13A3

Column: DataSheet3.pdf-25-ADAM8
Genes (55): FXYD6, PERP, RPL18, GNG12, EDEM1, MLPH, S100A8, AXL, SDC1, MUC13, FRMD4A, CTTN, SLC7A5, C1orf54, RAB25, EFNA1, RFTN1, PTPRO, GPX2, SLC36A1, PTPN6, IL1A, PLBD2, CELF6, AGAP3, KDM6B, SERPING1, PTPN22, DSG2, BNIP3L, HGF, LGALS4, SLC44A4, RASSF4, IRF8, HSPB1, ST6GALNAC1, BTG1, LLGL2, ERBB3, SLC31A1, RPL18A, BCAS1, TSPAN13, RNF149, VMO1, ATP6V1B2, TACSTD2, SPINT2, BST2, NET1, ZYX, FXYD5, S100A16, PPM1M

Column: DataSheet3.pdf-26-RDX
Genes (53): CTSH, SH3BGRL, MRAS, BCL11A, CAPN5, MAN2B1, PTMA, CD38, SYNE1, RPS27, RNH1, ELL2, PDLIM1, CGN, CD24, RPL7, ITGAL, CLDN3, GAS6, KDELR2, ATP6AP2, FERMT3, SMS, FAM3B, ZFY, MYH14, EHF, RRBP1, CPNE2, ZFYVE16, IL6, RASA3, ANPEP, PEA15, LHFPL2, ARPC4, SYTL3, GAL3ST4, OPTN, BCL2, TBXAS1, PARVB, SPTBN1, CYSTM1, IGFLR1, CLDN4, OCIAD2, AP1M2, SSH1, PRR15, FLNA, PLD3, ATP6V0B

Column: DataSheet3.pdf-27-SETDB2
Genes (54): NR2F6, CREB3L1, TOB1, SNAI1, CXCL1, MOB3A, PTPRF, IFI16, GABARAP, MARCKSL1, TJP1, TUBB4B, CDH1, PLAC8, CPM, LAMC2, PLEKHM2, NFKBIZ, STAT5A, CD44, GRK3, RGCC, S100A4, LMO7, PPP1R15A, LSM8, CHMP1B, BAIAP2L1, ASL, SLC43A2, DDR1, TLN1, MET, PTMS, ABLIM1, TCIRG1, RELT, USP36, PGD, TPD52, B4GALT1, DPP7, SPATS2L, CYP3A5, ACTB, NFKB1, ENAH, PLEKHO2, GLA, SEPTIN6, PTK2, USF2, PDGFB, TMPRSS4

Column: DataSheet3.pdf-28-INPP5D
Genes (56): NOSIP, TIMP1, ARHGEF40, MFSD6, GSTP1, TMEM54, ATP6V0D1, GGA1, RPS4Y1, ITGA6, LIMA1, NAGA, ITGA2, KIAA0930, COL16A1, SOX9, CXADR, TSPAN1, WTAP, RB1, KRT10, LRP5, EPS8L3, B3GNT3, JCHAIN, CCDC69, FNIP2, MB21D2, CYTH1, NFAM1, RPL30, FAM221A, IL1RN, CLN8, TMSB4X, AKNA, BHLHE40, PLA2G10, ARHGAP18, CALHM2, TMC8, ABHD17C, BLOC1S6, ASAP2, DLG3, ALCAM, TALDO1, YWHAH, ARPC1A, GSDMB, POF1B, AGR3, ITPR1, RHPN2, GFUS, ARFGEF3

Column: DataSheet3.pdf-29-SF3B6
Genes (56): MRPS21, ZFAND1, HDHD3, ARMCX1, FABP5, SLC2A1, HIC1, ID1, TES, WDR7, SH2D4A, CSTB, MUC3A, PSMA4, ARPC5, FOXN3, SH3TC1, PRDM1, DYSF, RGS19, KRTCAP2, STAT2, GALNT3, MAP2K1, FES, NDFIP2, CHMP4C, PPIC, AFDN, TET2, ATG16L2, TMBIM1, CHCHD2, SEMA6B, YAP1, HIP1R, NOSTRIN, GNG2, ASS1, MCL1, DUSP1, NDUFA13, TST, AKR1C3, INAVA, BMP2K, BID, IRF6, LRP10, NDUFS6, NABP1, FUT3, SGPP1, WARS1, TNFSF10, CEACAM1

Column: DataSheet3.pdf-30-EPN2
Genes (5): RAB11FIP1, ERBB2, PRR15L, LAPTM4B, GALM
